Paper: PMC5316459
Source: Rummagene, which extracts columns of genes from supplementary tables. Genes are given as human symbols even where the study used another organism, and not in the table's order.

Column: MI2017-9621724.nxml--Protease
Caption: to regulate several steps of the metastatic process, which will be discussed below (see **Table 3**)  Catalytic and noncatalytic functions of cancer cell ADAM proteases in cell migrationADAM8L-ADAM9S-ADAM9ADAM9ADAM10ADAM12ADAM15ADAM17ADAM19ADAM23
Genes (8): ADAM10, ADAM12, ADAM15, ADAM17, ADAM19, ADAM23, ADAM8, ADAM9
